Paper: PMC4528333
Gene lists read by software from the paper's tables and supplementary files (Rummagene). Names were converted to human gene symbols, whatever the organism studied; row order is not kept.

Column: supp_g3.115.019851_019851SI.pdf-1-Gene; supp_g3.115.019851_TableS2.pdf-0-Gene
Caption: Supporting Information
Genes (9): SPAG1, DNAAF11, RSPH1, ZMYND10, HYDIN, DNAAF4, DNAAF3, ODAD2, CCNO
